Gene lists read by software from the paper's tables and supplementary files (Rummagene). Names were converted to human gene symbols, whatever the organism studied; row order is not kept.

Genes (341): ABCC8, HK2, RPS6KA4, CREB3L4, WIPI1, ATF6B, GHRL, TAB1, MAPK14, CASP8, TLR6, YIF1A, PTEN, CSNK2A2, SLC27A2, AKT2, GCK, TRIM25, MAPK13, ZBTB17, CPT1A, PPP1R3D, FKBP14, CACNA1G, PIK3CB, PDX1, NOD2, MAPK12, IL1B, VAMP2, MAPK1, PRKCZ, PREB, TNF, RELA, BCL10, SEC31A, MAP2K3, LTA, CACNA1E, ICAM1, FADD, IFNAR2, CACNA1A, PPARGC1A, KIF5B, CD40LG, PIK3R2, RAC1, NFYA, CSNK2A3, SLC30A7, DCTN1, DAB2IP, ARFGAP1, IFNB1, SYVN1, CXCL2, TLN1, CRTC2, SERP1, SYK, DNAJB11, CASP10, TRADD, ADD1, AKT1, FAS, ATM, RPS6KA3, CXXC1, TLR8, FOS, BCL2, EXOSC3, RPS6KA1, BIRC3, ERN1, IGF2BP1, TRAF1, CEBPB, ATF2, EXOC5, MAP3K14, EIF2S1, TRAF3, PRKCB, HK3, CREB3L1, RPS6KB2, IFNA21, TIRAP, OGA, PPP1CC, SLC27A3, MMP9, PARN, G6PC3, MBOAT4, IGFALS, CCL4, ATF6, TNFRSF13C, EXOC8, PRKAB2, PRKAG1, EXOSC9, PKM, HDGF, ZAP70, PRKCQ, DIS3, MLKL, SEC11A, JUNB, RPS6KB1, INSR, ATF4, NR1H2, HERPUD1, IRS1, NOS3, IRAK4, MAP3K7, GYS1, DDX11, SLC27A1, TICAM1, PLCG2, ATP6V0D1, RPS6KA2, OGT, BTK, CALR, ITCH, TRAF5, PCSK1, IRF3, PYGL, HK1, TICAM2, SPCS3, GYS2, PYGM, IRS2, GFPT1, IRF7, CACNA1C, CREB1, IGF2BP2, CREB5, TBC1D4, SELE, TSPYL2, PIAS4, MYO5A, HHEX, ACADVL, CCL3, NR1H3, SHC1, CD80, PIK3CD, PYGB, MAPK10, PTPRF, KLF4, PRKAG2, TRAF6, MLX, SOCS2, PTPN11, TOLLIP, TLR7, EXOSC5, CACNA1B, DDIT3, BHLHA15, PPARA, EXOC3, NFKBIA, PCK2, PDIA6, EXOSC2, RIPK1, MAPK9, EXOSC4, IKBKE, EXOSC8, PDPK1, TNFRSF1A, EXOC1, CREB3, TAB2, CSNK2B, GSK3B, PIK3R1, NFKB1, XBP1, IFNAR1, EIF2AK3, MYD88, SLC27A5, SPCS1, TNFSF13B, BCL3, AKT3, IRAK1, SREBF1, TNFRSF1B, PAX6, HSPA5, KDELR3, TLR2, EXOC6, NFKB2, TRIB3, PPP1R3E, PGAM5, BAG4, SLC2A1, LAT, EXOC4, HNF1A, LYN, TRAF2, RPS6KA5, CSF1, XIAP, IL6, FOXO1, SRPRB, ERO1A, PKLR, CUL7, CXCL3, MALT1, GADD45B, TLR5, PPP1R3B, CXCL5, PIK3CA, PPP1CB, TNFAIP3, PTPN1, LMNA, DNM1L, STAT3, MAP2K1, TLR4, PARP1, MTOR, TPP1, CARD14, CARD11, PRKAB1, MYDGF, HYOU1, SRPRA, TBK1, CASP7, MLXIP, CD86, RIGI, GOSR2, IGF2BP3, RAB27A, EXOSC6, IL18R1, PRKCD, CACNA1D, CCL5, MAP3K5, LCK, PRKCE, TATDN2, DNAJC3, EXOSC1, STX1A, SOCS3, UBE2I, MBTPS1, CCL3L1, CREB3L2, HSP90B1, TNFSF14, F2, CD14, LTBR, LTB, PRKAG3, IKBKB, PIDD1, DCP2, MAPK11, CFLAR, PPP1CA, ERC1, CASP3, IL15, NFYB, JUN, JAG1, TLR9, EDEM1, MAP3K8, TAB3, NR5A2, SOCS4, KHSRP, MAP2K4, IGFBP5, IRF5, PIK3R3, CTDSP2, CD36, MMP14, KLHDC3, BLNK, MAP2K7, CTSK, ACACB, PAPPA2, BCL2L1, BIRC2, EXTL3, SSR1, PAPPA, EXOC2, PPARGC1B, RIPK3, CHUK, PLCG1, RELB, STAT1, GSK3A, PRKAA1, IKBKG, SLC30A5, MAP2K2, MAPK8
Column: 41586_2019_1236_MOESM3_ESM.xlsx-S26_immune_panel-Unnamed_0; 41586_2019_1236_MOESM3_ESM.xlsx-S26_immune_panel-Unnamed_3
Caption: We followed **1**  This file contains Supplementary Tables 1-29 and 32-40 – see Supplementary Information document for full descriptions

Genes (1129): BMI1, CFHR3, VNN1, IL10RB, PDGFRB, MCM3AP, ARHGAP15, GM2A, SELE, LAMC1, MS4A1, CD86, SDCBP, DAZAP2, SGCB, LIPA, APOLD1, AHNAK, IRF7, CD300E, NR0B1, CASP8, IL1RN, FCRL1, TRIB2, DHFR, AKNA, TRD, TCTN2, ACP5, ADCYAP1, PRELP, FCRL2, CD1E, SKAP1, CD1B, POU2AF1, STAB1, DPT, CD34, CLEC9A, HRH1, FCGR2C, TOX4, NEIL3, CNR2, TRAF1, CD109, ITGB1, ADAMTS3, SLC15A3, CD36, SULF1, UBD, PNOC, FCN1, SERPINA1, MMRN2, KRT80, KMT2A, ZFP36L2, CSE1L, CREB5, ESCO2, CD55, ALDH1A2, CLEC4C, CPM, ACAP1, ADCY1, ARHGAP8, TPM1, MSC, PCOLCE, CLEC7A, OAS3, C3, LRRC25, CAVIN2, RPS24, DLC1, C1QC, HS3ST2, MBP, ELANE, CD53, ENPP1, PAPSS2, VSIG4, DUSP6, THUMPD2, CLEC10A, ADAM8, CHI3L1, CSF1R, FBN1, GADD45A, HELLS, NUCB2, SIGLEC1, PRR5, TGIF1, EGFL6, NOS3, EVI5, CD163, RARA, OGT, PKP4, GDPD5, YBX2, TECPR2, MSRB1, CRTC3, HLA-DMB, PPM1F, BCL2A1, CD8B, NCR1, INPP5F, SVEP1, GIPR, HAPLN3, NPR1, HAVCR1, F11R, TPSB2, CCL17, SLC39A14, ICAM2, GLS2, CD48, SELP, FRAT2, SEC14L1, TLE5, CDKN2AIP, GNG7, PDIA4, BLVRB, RYR1, VWA5A, APOC1, LIME1, PRSS23, CYBB, KIR2DL1, CSF2RA, HSPB6, HIVEP2, STEAP4, NME8, RAB38, HPGD, GBP3, FABP5, FRMD4A, POU2F2, TMBIM6, BACH2, COL5A2, KLRF1, KIF11, PDE2A, FBLN1, CBX6, LGMN, CLDN11, SIAH1, LIMS3, CXCR3, XCL1, CENPF, SAV1, LILRB4, KIR2DS4, CD8A, ADAM15, ADAMTS2, KIRREL3, SYT17, TNFRSF17, RNF125, G0S2, CTSZ, CD33, ADARB1, AQP3, F3, CCL13, UBA52, PDE4B, PTCRA, BCL2L1, ALDH3A2, ABT1, GLUD1, BANK1, CDKN3, RAB1A, GPC4, CD79A, SEMA3A, ABCB4, FOXP3, DLL4, CTSK, RDX, STAP1, TNFSF13, CCDC88A, PDPN, CHRM3, RAMP2, STAT5B, PLBD1, CASP3, GK, NFATC4, RTKN2, ENC1, RASA4, CDK5, ATP9A, GSTA4, CASP5, PGGHG, LTA, COL3A1, VCAM1, PQBP1, CEP68, FGF7, SORL1, SLCO2A1, ZCRB1, ARHGAP10, TNFAIP1, SRA1, CXCR2, PODN, KLF9, SMAD4, OLR1, DNAJB1, VASN, DUSP14, IFNG, CD70, ATP6V1A, CNPY4, ASB2, TREM1, SLC30A5, NDUFB9, MALL, CH25H, ADCY4, FBLN5, RGS16, P2RX5, ADCY9, FPR2, CMA1, TGM2, TARP, MATN2, EZH2, MLPH, VAMP2, IFI16, MARCO, ZAP70, TMEM119, METRNL, HSD11B1, ATP5F1B, HLA-DOB, SFXN3, DACH1, CCL18, TMPRSS3, APOBEC3A, AFF3, PTGS2, FSTL1, TM4SF18, BTLA, ATP5MG, RCOR3, NIBAN3, MAK, IGFBP6, CCR3, CAT, GPX1, PHC3, EIF1, SPCS3, RNASE2, ATP6V1B2, VPREB3, MAPRE3, MRC1, CD101, KIT, TBXAS1, LILRB5, IFI30, CCR7, GABARAP, ELMO2, MEFV, MYO15B, CD3E, KLF12, C1GALT1C1, FZD2, VNN2, ARHGAP29, HSPA4, RCSD1, SLC24A3, FCGR1A, IL26, MOCOS, WNT5B, SETD7, HAUS3, MNDA, GZMH, SIRPA, RRAGD, ID1, HSPG2, GASK1B, ERBB3, CXCR6, CD38, CFL1, PROK2, KLRC1, PELO, DAPK2, CD72, SLC16A7, ACTG1, USP9Y, IGF1, CCL7, CD96, CCN2, FEZ1, COL5A3, CCR1, TSPAN7, AHI1, XPO6, GPNMB, TLR8, CREB1, EVI2B, SLCO2B1, MMD, SLC11A1, CNPY3, COLEC12, CD68, PECAM1, CD14, ZEB2, MRC2, CCL5, MMP12, ACTR3, AIM2, PF4, LILRB2, CD1D, PRF1, ERG, SIGLEC10, IFT38, CKAP4, CCL3L1, GALC, FHL2, MS4A2, COL6A3, GPR15, CLC, CCL4, TLR2, TLR10, ATP5F1A, KDM6B, GZMB, KLHL21, MICAL2, GRB2, PLIN2, JUP, LGALS1, IGL, RALGPS2, SLC7A6, EMP1, DIPK2B, ITGAX, GZMM, PLA2G4C, CLTB, KDR, PPFIBP2, IL4I1, DLEU7, CRTC2, COL1A1, DAPK1, PODXL, PTGIR, IL18, STX4, CCNA2, CFP, ITGA2B, TIE1, PPM1H, TIMM8A, GNAI1, CMKLR1, GAGE2A, GATM, IL4, PTPRB, LDB2, DAPP1, KIR3DL1, CD1C, FGL2, IL22, AOX1, CD302, TSPAN18, PDGFRL, BLK, ETS1, VIM, REPS1, THBS2, BRIP1, MAGED1, TEK, KDM4C, ANGPT2, PILRA, PTRH2, ZNF205, RGL2, LILRA4, HDC, CTNS, MICB, PLCG2, FUT5, SYNJ1, ZNF528, CLEC4A, LYZ, DOCK9, CD151, PDGFA, IGSF6, TBXA2R, CPE, MGAM, FCGR3A, COL4A1, APBB2, CRISPLD2, THY1, DPYD, GGT1, S1PR1, PCNX1, GPR27, TRADD, SCG2, PALLD, CLEC17A, KCNH2, PLAC9, WIPF1, RUBCNL, TFEC, RASSF4, TBX21, ALCAM, SPOCK1, FCRL6, DCSTAMP, EXOSC9, MPO, S100A12, LTBP2, PCSK5, ADGRF5, MS4A4A, LCK, CD93, LTC4S, ELK3, THBS1, IDH3A, SYT15, ZNF521, UBASH3A, CSRP2, DCN, FES, CD47, TPK1, VASH1, SLC7A7, PHRF1, CNR1, FCRL4, TXK, GNLY, B3GALNT1, RALB, MYCT1, PDXK, HLA-DQA2, HSD17B11, INPP4B, OLFML2B, TNFAIP2, LTK, DTNB, INKA2, PHEX, MS4A6A, AMPD2, BST2, CDH5, HBEGF, SIRPB1, CREBZF, TIGIT, LPAR1, ALOX15, NRP2, CALB2, TPSAB1, TM4SF19, RPP38, PTGDR2, SF1, NFATC2IP, ANK1, CTSG, PKM, COL23A1, SELL, HYAL2, ACACB, NLRP3, NEFL, COCH, BZW2, TFPI, FXYD6, TRMO, C1R, MYC, PKD2L2, ABCD1, CD6, NCF2, PPP1R2, PTGDS, FADD, KCNJ15, DUSP5, CDA, SCARA3, SLC22A4, FCRLA, HLA-DPB1, GFOD2, SIGLEC8, PDE6C, TIPIN, MB, CD300LB, SLAMF8, FLI1, FCGR3B, MICAL3, RCN3, FGF18, MDH1, SLA, HNMT, TPST1, TRPV6, RHOA, KLF5, TRAF3IP2, RBMS3, FBXO30, PLA2G4A, PSAT1, SIT1, AMT, KAT6A, EXO1, AICDA, CD207, CCDC80, ITGA4, HIGD1A, KLHL7, EFNA1, HPSE, ECSCR, ANTXR1, MMP2, CYBRD1, SLC6A4, GPR183, IL32, HRH4, TINAGL1, COL4A4, ABHD2, CD27, BCL2, ACTN4, ASGR2, S100A4, PPP4R3A, PMCH, L1CAM, FZR1, CARD9, CSTA, DNAJC12, GNG11, FFAR2, SLC7A8, CCL21, PCM1, RAI14, LMAN2L, HTR2B, GLUL, MME, PPARG, IGFBP5, LMNB1, CD160, IDO1, RBP1, ULBP1, PSPC1, CCR6, MINPP1, CAPZA1, CD84, SNURF, DAB1, HCK, EBI3, CPVL, ACTA2, ST8SIA4, PRRX1, ACADM, GPR65, PDGFRA, NINJ1, GUSB, F12, AKT3, CSF2, OSBPL10, IFITM2, EGFL7, HPGDS, BASP1, STAC, LEPROTL1, EMCN, IL12A, H1-2, CD248, CD209, EGR3, CD63, RNF141, GFPT2, IL3RA, RAP1GAP, C5AR2, LILRA6, RPS9, THUMPD1, AHCYL1, PLEK, POLR2J2, EPN2, PLAU, DAB2, NPDC1, HES1, SPN, CSF3R, AHCYL2, NPL, LSP1, IL2RB, BLNK, ABCG2, RNF128, IRF1, DARS1, PAX5, FYB1, SLC25A37, ITIH2, PRX, CD3G, FLT4, ANOS1, PADI4, EIF4A1, MFAP5, PIEZO1, LAMP2, CDH2, SMAD2, CTBS, CXCL16, NFKBIA, EMP3, ITK, CFLAR, TACSTD2, TRA, CCL23, ATG7, DGKI, CD37, C1QB, SIGLEC9, LRRC42, AFAP1L1, ARHGAP25, RNF144B, CTLA4, APOE, FYN, ENG, COL8A2, COL1A2, APOL3, ABHD3, TBCC, TNFSF14, ITGA9, FCER1A, PRCP, BBS12, ICAM3, MAPK7, KBTBD11, MFAP3L, IL34, SCG5, PTGIS, ITGB2, CD9, CXCR1, FOSL1, HUNK, ALPL, CYRIA, SLAMF9, MAOB, ADGRE3, AIF1, XRCC6, CCL3L3, NCOA4, TIPARP, ZEB1, GATA2, RETNLB, SLC35B3, CXCL5, DYSF, SULT1C2, CLCN5, GZMK, SPIB, CD3D, FKBP4, SH3KBP1, SOX5, C1QA, TBC1D5, HSPA6, TCL1A, LAIR2, ATM, HLA-DPA1, AHSA1, FASLG, HK3, KIR3DL2, CXCR5, DUSP2, IKZF1, HVCN1, CD22, RBM3, BCAT1, FCRL3, WDHD1, FGR, BTN2A2, PNPLA6, RNASE3, TRANK1, TREML4, PLD4, TRAT1, PTGS1, ADGRL4, ASGR1, CDC14A, BTG3, IRF8, NR4A3, SIGLEC14, EZR, CD300LF, GPT2, SNRPN, ATP10D, SERPINF1, CD52, CCT6B, PTAFR, SCARB2, MMP25, MAP3K1, OSBPL1A, BTNL8, GPR146, STX16, MEGF9, LUM, TRAF3IP3, DEPDC5, SIK1, GZMA, KLRG1, SCN3A, TMC6, GEMIN6, GLIPR1, LIMA1, FUCA1, TYROBP, FABP1, RHOJ, IGF2, PSMD4, ZNF22, C1orf54, HAL, OLFML3, F2RL3, RETREG1, TLR9, BST1, ISM2, SAMSN1, DAXX, ALDH9A1, HLA-DQA1, RAB20, TSPAN15, RUNX2, ROBO4, QRSL1, LILRA1, SNRPD1, CD59, MGST1, DNASE2B, RRP12, TMEM259, BCL11A, KANK2, CCR2, C3AR1, DOC2B, LRP1, CXCL1, GUCA1A, APP, MAN1B1, UQCRB, LILRA5, TGFBR2, SIRPG, C1orf162, GDE1, SPP1, DPP4, CCL14, FUT4, SRSF7, FCGR2A, SLC26A6, GREM2, TPM2, TNFRSF11A, GPR25, MARCKSL1, KNTC1, VWF, GATA3, SGMS1, AXL, ZNF609, TAL1, BIRC5, ATIC, CETN3, SLC15A2, FABP4, SMPD3, RPS7, PHLDA1, C1S, ARL1, PREP, NECTIN2, SIGLEC6, COL6A2, CHIT1, LRRN3, THBS4, DOK5, ST3GAL1, CCNB1, CD4, TKTL1, TYMP, CDC7, FLT3LG, FCAR, ADRM1, RGS1, KIR2DL3, CCR5, CAMLG, ITGB4, LYVE1, NFATC3, DDX17, CCNA1, TMED2, CCL1, SIGLEC5, LRP8, NUF2, CDC5L, HNRNPH1, TAGLN, LDB3, ZBTB32, CHST15, COL14A1, CEACAM3, OFD1, ST3GAL6, SMAD1, STAT5A, ITGAM, ZNF747, PLAUR, CD19, S100A9, ADAM12, SERTAD2, RARRES2, ACSL1, NOS2, CYTH1, CD69, RAB27B, NKG7, ADAM33, TSC22D3, FPR1, FOSB, PIK3IP1, TEX264, COL6A1, MSR1, MS4A7, CYLD, FPR3, LCORL, CD7, ABCC4, CLEC5A, GSS, SLC18A2, NLRP12, RAMP3, AMOTL2, BIRC3, NTRK1, TNFRSF10C, DGKH, EXOC6, MPZL1, IRAG2, ATL2, ANXA5, LOX, MMP9, CLDN5, ABTB1, NOL11, CRYBB1, NID2, CCL22, MPL, CAPG, PCOLCE2, ADGRE1, TIMM13, P2RY14, FURIN, GLDC, C5AR1, ALDH1B1, CR2, AQP9, GAB3, CRTAM, PRG2, BTN3A2, SLC31A2, ATF7IP, ISLR, CDC25C, KRT23, CXCL12, IL5, MEF2C, CCL20, F8, ZNF91, CYSLTR2, CLEC1A, FOXP1, CASQ1, FDX1, FCER1G, CPA3, MMRN1, UPK3A, FN1, LST1, ECE1, APBA2, CD180, F13A1, MFAP4, TNFRSF6B, EWSR1, ESAM, IL12RB2, CD1A, CPXM1, PDLIM4, TBCD, MAFB, PRC1, GSTT1, THBD, TSLP, TNFRSF1A, NUDT9, SYNGR3, APOD, CALD1, IARS1, XCL2, ELN, CXCL14, ME1, MXRA8, CYP1B1, ABI3BP, LAMP3, ADAP2, CEACAM8, IL5RA, CA12, CCL26, PLVAP, CCR9, MMP15, CARD8, TREML1, CYP4F3, TREM2, CD79B, FTL
Column: 41586_2019_1236_MOESM3_ESM.xlsx-S27_Immune_genes_classification-FAP
Caption: We followed **1**  This file contains Supplementary Tables 1-29 and 32-40 – see Supplementary Information document for full descriptions

Genes (52): LILRA6, TAL1, MAPK7, CD14, MAFB, APCS, STAP1, IGF2R, SLC22A4, IL2, TGIF1, CD151, NT5C2, FCGR3B, CCL4, CD86, MASP2, C1RL, SLAMF8, VWF, IL31, F5, PIK3IP1, TLN1, CA1, GP5, HYAL2, SAA2, IGLL5, CLEC5A, HSPA6, THBS1, FOSL1, MCAM, LDB3, SAV1, SKAP1, GPX3, CETP, FCGBP, SAA1, IL4, APOH, TRMO, ATP11B, GZMH, PLTP, AQP9, IL32, HSD11B1, EFEMP1, CCL7
Column: 41586_2019_1236_MOESM3_ESM.xlsx-S29_Imz_classify-feature
Caption: We followed **1**  This file contains Supplementary Tables 1-29 and 32-40 – see Supplementary Information document for full descriptions

Genes (186): PLPP1, OPA1, PRKD3, ARG2, TTN, BCAS4, IRF2BPL, NOXO1, B3GALT2, ATP6V1C2, TAF9B, KRR1, HAPSTR1, EPB41L4A, RIC8A, MYO19, SNRNP70, KDM2B, RASA1, PTPMT1, CRBN, MIB2, DIPK1A, C2CD4D, KMO, APC2, ZNF587, ADAM17, GPT, FMNL1, CERKL, HEATR1, TMPO, ABHD2, UBXN11, NAALAD2, AGBL5, ASTE1, PDE5A, CCDC39, PNMA8B, SWT1, TOX4, DIMT1, OGFR, DHRS12, DNAJC2, ZNF3, WAC, ANKRD13A, CNTD1, MRFAP1, ASB14, FANCI, SETD6, RABEP1, CCDC73, ITGA6, PIK3CD, USP34, DEK, SCP2, AGMAT, CAST, TVP23A, TASOR, PALS1, TSPAN16, STK17A, UBE2I, VCF1, ERAP1, RLIG1, MCMDC2, DNAJC16, PUS10, MAP3K5, OGFOD3, PAN3, C1orf56, PPIL6, EME1, CSPP1, TICAM2, MXD3, PSIP1, PAX6, NID2, RPF1, TCP1, CENATAC, POLH, COG5, C6orf120, ZNF784, PSMB10, CIBAR1, NANOS1, FSCN2, SLC7A6, RAD54L, TXNDC17, CLMN, LMO2, PHF10, TUBGCP4, AKR1C2, SDCCAG8, KDM1A, METTL3, NRGN, ZRANB1, NFE2L2, DMTF1, CAB39, KCNJ13, NKAPD1, CCDC80, RAF1, KANSL1L, TMEM97, VPS9D1, BACE1, HAS3, SYNC, GCFC2, MIA3, SEC61A2, ATG7, TRAPPC13, BBIP1, GFM2, JOSD2, LGALS8, SLC7A6OS, SFPQ, G0S2, TFIP11, ZNF814, OGG1, ALKBH4, ILK, BASP1, CLN5, ECT2L, GLIPR1, PDHB, GOLM1, ERP44, CIP2A, SDR39U1, PHC1, CDKL1, FAN1, RASGRP1, NR1H3, XRRA1, TIGD6, KPNA1, TLDC2, KDELR3, GPSM2, YY1, MTSS1, PDXDC1, TMEM80, CALML4, PRG4, SNAPC5, TRNT1, RIOX2, RMP64, POLR2H, DCAF1, ESRP2, EMILIN1, ANGPTL1, SRR, NRDC, TENM1, SPG11, IFT38, KCNIP4, ASCL5, MRPS25, GATC
Column: 41586_2019_1236_MOESM3_ESM.xlsx-S37_IL1RA_corr-SampleID
Caption: We followed **1**  This file contains Supplementary Tables 1-29 and 32-40 – see Supplementary Information document for full descriptions

Genes (47): SPG11, CCL2, AKT1S1, FGF2, FASLG, XRRA1, IL5, IL17A, TMEM121, EZR, IL4, CCL5, IFNG, CCL7, BDNF, IL27, LIF, IL15, VEGFD, STK16, IL1B, NGF, IL21, TGFB1, IL6, PUSL1, IL9, CYP2R1, LTA, VEGFA, AQP11, CXCL8, IL2, IL18, IL7, CD40LG, C3orf18, IFT38, IK, CCL4, PIK3CD, CDKN2C, SEMA4G, LTBP3, TNF, KITLG, SERPINE1
Column: 41586_2019_1236_MOESM3_ESM.xlsx-S38_HSCRP_corr-SampleID
Caption: We followed **1**  This file contains Supplementary Tables 1-29 and 32-40 – see Supplementary Information document for full descriptions

Paper: PMC6666404 (part 4 of 4)
